Paper: PMC10153345
Source: Rummagene, which extracts columns of genes from supplementary tables. Genes are given as human symbols even where the study used another organism, and not in the table's order.

Column: FEB4-13-845.nxml--Gene_symbol
Caption: of interest using Toyobo PCR Master Mix (Toyobo) on the CFX Manager system (version 3.**1**)  Primer sequences used for quantitative real‐time PCRRELNSGK1FGFR2METPIK3AP1GAPDH
Genes (6): FGFR2, GAPDH, MET, PIK3AP1, RELN, SGK1
